Paper: PMC3644282 (part 12 of 13)
Gene lists read by software from the paper's tables and supplementary files (Rummagene). Names were converted to human gene symbols, whatever the organism studied; row order is not kept.

Column: 1471-2164-14-110-S3.xls-Contextual_Gene_Set_TCGA-GBM-Unnamed_130
Caption: to immune systems, as the 10 most statistically significant annotations are listed in Table **3**  Additional file 3supplementary_data.xls, 3406K  Click here for file
Genes (40): ADAMTSL5, AP1M2, APOBEC3B, ATG3, BRCA2, BRF1, C4orf33, C6orf89, CCDC121, CD7, CDC42BPG, CENPH, CLU, CR1, CRYZ, ESPN, FEV, FIS1, GNAO1, H3-3B, KLK11, LMNTD2, LRCH1, MEIG1, MSX1, NIF3L1, ORC5, PAX5, PRSS53, RASSF9, RXFP4, SETD1A, SH2D3A, SLF2, SPDYA, SUGP2, TBL3, TIMM50, TMEM38A, TNNC1

Column: 1471-2164-14-110-S3.xls-Contextual_Gene_Set_TCGA-GBM-Unnamed_131
Caption: to immune systems, as the 10 most statistically significant annotations are listed in Table **3**  Additional file 3supplementary_data.xls, 3406K  Click here for file
Genes (41): ABHD17A, ANKRD53, ANO7, CHAT, CNOT6, COA3, CRX, CYP2A13, DEUP1, EIF4B, EP400, ESR1, EXO1, FBXO10, FOXN2, GDF3, GFRA2, GNAS, IFIT1, JCAD, MIEF2, MOV10L1, NIPSNAP2, NKX2-2, OBSCN, POLR2H, PUS7L, RNF14, RNF146, SGTA, SLC12A7, SLC22A5, SLC26A7, SLC27A1, SNRPD2, SNW1, SUPT4H1, TTC21A, UNC79, VAMP4, ZNF615

Column: 1471-2164-14-110-S3.xls-Contextual_Gene_Set_TCGA-GBM-Unnamed_132
Caption: to immune systems, as the 10 most statistically significant annotations are listed in Table **3**  Additional file 3supplementary_data.xls, 3406K  Click here for file
Genes (37): ATP8B2, BNC2, C20orf144, CCNE1, CD276, CEBPA, CHLSN, CKAP2L, CLIP2, CPS1, CYB561A3, DDX3Y, DHX34, DNAJB9, FAHD2A, HNRNPDL, MAGEC2, MAPK12, NDUFS6, NHERF2, NIPSNAP3A, NOL4, NT5C1B, PMAIP1, PMS1, PROX1, PSMC4, RRM1, SIRT1, SKIC3, SNRPD2, TPK1, UGCG, UQCRQ, YIPF4, ZFAT, ZNF563

Column: 1471-2164-14-110-S3.xls-Contextual_Gene_Set_TCGA-GBM-Unnamed_133
Caption: to immune systems, as the 10 most statistically significant annotations are listed in Table **3**  Additional file 3supplementary_data.xls, 3406K  Click here for file
Genes (36): ABCG5, ADD1, ADGRG3, CABP2, CCDC126, COL11A2, CRTC3, CSH1, CTSD, EIF3E, GPR6, HRH4, ILDR1, ISL1, JRK, KMT2C, LRP1, MARCKSL1, MRPL30, MRPS12, MTA1, NDUFAF6, NEK2, OOEP, OR1J2, OR5C1, PCDHB13, PEX3, STK35, TLN2, TNFRSF25, TRAPPC6A, XKR8, ZCCHC17, ZFPL1, ZNF141

Column: 1471-2164-14-110-S3.xls-Contextual_Gene_Set_TCGA-GBM-Unnamed_134
Caption: to immune systems, as the 10 most statistically significant annotations are listed in Table **3**  Additional file 3supplementary_data.xls, 3406K  Click here for file
Genes (37): A4GALT, ADSS1, AMMECR1, ASCL3, BRICD5, CEP44, CRIPT, CSMD2, DRC7, GMEB1, GNAZ, HBE1, HCAR2, HIC2, KHNYN, KLF1, KLHL17, LMO1, LTC4S, OR10V1, OR8K1, PSPC1, PTPN9, RAB4B, RNF121, RNPEP, RSBN1, SERPINA7, SLAMF7, SOAT2, TAF2, TESC, TMEM106C, TTF1, VPS37B, WDR82, YLPM1

Column: 1471-2164-14-110-S3.xls-Contextual_Gene_Set_TCGA-GBM-Unnamed_135
Caption: to immune systems, as the 10 most statistically significant annotations are listed in Table **3**  Additional file 3supplementary_data.xls, 3406K  Click here for file
Genes (36): AP1M2, BSPRY, CDC25A, CDKN1B, CFHR1, CXCL14, CYP24A1, DDX42, DLGAP3, ESPN, FAM110C, HNF1B, HNRNPF, IL6ST, LSM1, MAP3K15, MC3R, MPPED2, MRM3, MRPS18C, NMD3, NPY2R, OPCML, PEX13, PKIG, RAX, REPS1, RET, RHOG, SLIT1, SPRING1, TRIP12, TYR, UMODL1, ZMYM2, ZNF740

Column: 1471-2164-14-110-S3.xls-Contextual_Gene_Set_TCGA-GBM-Unnamed_136
Caption: to immune systems, as the 10 most statistically significant annotations are listed in Table **3**  Additional file 3supplementary_data.xls, 3406K  Click here for file
Genes (37): ABHD10, ACACA, AP1B1, ARHGAP27, CAP1, CHLSN, CHMP2A, DEPDC1B, EDC3, EEF1B2, FFAR2, GJC1, GPC3, GPR180, HINT3, KRT16, KSR1, LMAN1L, MED13L, MRPL27, NBEAL2, NKX2-2, NR1H4, NSMF, NXNL2, PVR, REXO2, RMND5A, SETD5, SLF2, SNRPD3, TMPRSS12, TRMU, TXNDC9, WBP11, YIPF2, ZKSCAN1

Column: 1471-2164-14-110-S3.xls-Contextual_Gene_Set_TCGA-GBM-Unnamed_137
Caption: to immune systems, as the 10 most statistically significant annotations are listed in Table **3**  Additional file 3supplementary_data.xls, 3406K  Click here for file
Genes (38): APOC3, ARL10, ATAD3A, CENPP, CPEB4, DUOX2, ELMOD2, GMNN, HOXB8, INHBA, KCTD8, KIDINS220, LLGL2, LRRC10, MAGEE2, MARCO, MED24, MLXIP, NDNF, NDUFB7, OVOL1, P4HA2, PCSK7, PDE1C, POGK, PPP1R14A, PTGR3, PTP4A1, RBM17, RNF123, SCYL3, SERPINA12, SLC22A23, SURF4, TPPP2, UBAP2, YIPF6, ZNF43

Column: 1471-2164-14-110-S3.xls-Contextual_Gene_Set_TCGA-GBM-Unnamed_138
Caption: to immune systems, as the 10 most statistically significant annotations are listed in Table **3**  Additional file 3supplementary_data.xls, 3406K  Click here for file
Genes (34): ACSM3, AFG2A, ALKAL1, BCL2L1, BRCC3, CAPS, CARMIL3, CASC3, CEP44, CETN3, CSH1, DYNLT5, EFS, GPATCH1, HYCC1, IL36R, KAT5, MISP, MMRN2, OR8H2, PACSIN2, PGBD1, PRRG4, PUF60, PURG, RPL3, RUFY3, SIX2, SLITRK2, SPCS2, SYNCRIP, TATDN1, TUBGCP4, ZNF518A

Column: 1471-2164-14-110-S3.xls-Contextual_Gene_Set_TCGA-GBM-Unnamed_139
Caption: to immune systems, as the 10 most statistically significant annotations are listed in Table **3**  Additional file 3supplementary_data.xls, 3406K  Click here for file
Genes (35): ABCG1, CENPC, CFB, CHRDL2, FASTKD2, FFAR4, FGG, GSTA2, INS, LMO1, MLF1, MYT1, NFYB, OCIAD2, OR4D9, OR8J1, POLDIP3, PPCS, RDM1, SETD6, SLC35B2, SORT1, STPG4, TBCB, TCAP, TEKT5, TMPRSS13, TP73, TRPC6, TSLIG1, TUBB8, VTA1, VWA3B, YWHAE, ZNF652

Column: 1471-2164-14-110-S3.xls-Contextual_Gene_Set_TCGA-GBM-Unnamed_140
Caption: to immune systems, as the 10 most statistically significant annotations are listed in Table **3**  Additional file 3supplementary_data.xls, 3406K  Click here for file
Genes (39): AFG2B, ALG10, CCNT2, COL4A3, DDX42, DIO3, DUSP11, FBXW2, FYN, G6PC1, H2AZ2, HOXB13, HTRA1, KCND2, LYPD3, MCM10, MOSPD2, MYOT, NAPEPLD, NTMT1, OR3A1, OSTF1, PHF10, PLSCR4, QRFPR, REG1A, RYR1, SELENOM, SLC25A2, SLC39A5, SLC9A4, SOAT2, TBC1D1, TFAM, TMC5, TSPAN17, TYRP1, ZNF251, ZNF280C

Column: 1471-2164-14-110-S3.xls-Contextual_Gene_Set_TCGA-GBM-Unnamed_141
Caption: to immune systems, as the 10 most statistically significant annotations are listed in Table **3**  Additional file 3supplementary_data.xls, 3406K  Click here for file
Genes (35): CCDC122, CCNP, CTSW, CXCL14, DRD4, DUSP10, FEM1C, GJB3, GOLGA1, GRIN3B, ILDR1, KLHL23, KTI12, LRIG1, LYLDT1, MLF1, MTA1, MYCBP, NKAIN3, OTOS, PLK4, PPCDC, PROC, PXT1, RCHY1, RFC5, RPUSD4, SEC11C, SEMA4A, SLC30A2, TAPBP, TOP2B, ZNF318, ZNF43, ZNF782

Column: 1471-2164-14-110-S3.xls-Contextual_Gene_Set_TCGA-GBM-Unnamed_142
Caption: to immune systems, as the 10 most statistically significant annotations are listed in Table **3**  Additional file 3supplementary_data.xls, 3406K  Click here for file
Genes (35): AFP, AMTN, ASL, CD247, CDC45, CELF3, CHD6, DERA, EFEMP2, GPR173, GPX2, HCRT, INTS2, LPAR5, LRCH2, MARCKSL1, MUC17, MYPN, NEK11, NIFK, NLRP2, PHKG2, PIAS4, PRDX1, RBM39, RLIG1, ROBO1, RUNX2, SLC25A3, SLC2A14, SMPD4, TEDC1, TPGS1, VPS13B, ZNF711

Column: 1471-2164-14-110-S3.xls-Contextual_Gene_Set_TCGA-GBM-Unnamed_143
Caption: to immune systems, as the 10 most statistically significant annotations are listed in Table **3**  Additional file 3supplementary_data.xls, 3406K  Click here for file
Genes (35): BLOC1S1, C9, CCNYL1, COL4A5, CRB3, DDX54, ELOA, ERP44, EVA1A, FCRL5, FOXD3, KLRK1, LILRA1, LLPH, MSL3, MTFP1, NEURL2, NNAT, PGLYRP3, PIGH, PIGZ, PRRG4, PTGES3, RFWD3, SCML2, SERAC1, SIRPG, SIRT4, SLC12A3, SNAPC2, SNN, SPIRE1, SPR, TCEAL3, TRIM36

Column: 1471-2164-14-110-S3.xls-Contextual_Gene_Set_TCGA-GBM-Unnamed_144
Caption: to immune systems, as the 10 most statistically significant annotations are listed in Table **3**  Additional file 3supplementary_data.xls, 3406K  Click here for file
Genes (35): AFF1, AFG2A, ASIC1, CACNB4, CDIPT, CENPN, CFDP1, CHRNB3, EID1, EIF4G2, IFFO1, IFITM5, INTS8, LRRC34, MRGPRX2, MYO16, OR7E24, ORAI2, OVGP1, PAX4, PCOLCE, POGK, PSMD14, QSOX1, SERPINA6, SLC35C1, TCFL5, TP53I13, UBE2C, UQCRQ, USP53, VPS45, WAS, ZMIZ2, ZNF174

Column: 1471-2164-14-110-S3.xls-Contextual_Gene_Set_TCGA-GBM-Unnamed_145
Caption: to immune systems, as the 10 most statistically significant annotations are listed in Table **3**  Additional file 3supplementary_data.xls, 3406K  Click here for file
Genes (32): ARHGEF7, ARPC3, B3GNT8, BAD, CACFD1, CAPN7, CD207, CLDN10, CLMB, GJC1, GPR52, KIAA1958, LRRC43, MLX, NIF3L1, OR5H1, PARVB, PCGF2, PDCD11, PIGR, PKD1L3, PURG, RAD54L, RPP21, SLC36A1, SNX22, STRADA, STX5, SYNE4, TCF23, TMPRSS5, TNFAIP2

Column: 1471-2164-14-110-S3.xls-Contextual_Gene_Set_TCGA-GBM-Unnamed_146
Caption: to immune systems, as the 10 most statistically significant annotations are listed in Table **3**  Additional file 3supplementary_data.xls, 3406K  Click here for file
Genes (36): AREG, AZIN1, BCL2L1, BORCS5, CCDC77, CCNL2, CCR1, CGGBP1, CHDH, CNGA2, COA3, DCTD, DGKE, DIO2, DR1, EIF3F, FUT6, GDPD1, GON4L, KRT3, LRRC34, NARS1, NOA1, OPLAH, PTPMT1, PUSL1, RPL23A, SCN2B, SLC16A11, SPANXD, TAS2R14, TMEM94, USP21, ZNF251, ZNF557, ZPBP2

Column: 1471-2164-14-110-S3.xls-Contextual_Gene_Set_TCGA-GBM-Unnamed_147
Caption: to immune systems, as the 10 most statistically significant annotations are listed in Table **3**  Additional file 3supplementary_data.xls, 3406K  Click here for file
Genes (37): ADAM10, ADGRB2, AFM, BCL7B, BHLHA15, BRS3, CLEC14A, DCLK1, EAF2, GTF3C4, H2AZ1, HYAL1, IQCH, MRAS, MRPL23, NLGN3, NOTUM, OR5M9, PEBP1, PHF21A, PLXDC1, PTPMT1, PTPRCAP, RAB3D, RFWD3, RPH3AL, SEC22A, SLC25A20, SMR3A, SPR, SPTLC3, TANGO2, TRIM59, UTP14A, WDFY4, WDR55, ZNF177

Column: 1471-2164-14-110-S3.xls-Contextual_Gene_Set_TCGA-GBM-Unnamed_148
Caption: to immune systems, as the 10 most statistically significant annotations are listed in Table **3**  Additional file 3supplementary_data.xls, 3406K  Click here for file
Genes (33): AGR2, AICDA, ALPG, ARHGAP21, C15orf40, CEP112, CTXN1, DUSP6, FMNL2, IMPA1, KCNIP1, LAYN, LGALS3, LIN7A, MAN2A1, MGAM, MNAT1, MRTFA, NCAPD2, NFKBIA, PABPC1, PCDH15, PDIK1L, PELP1, RNF5, RSBN1, SH2D3A, SPMIP9, SRP9, STEAP1, TRIM40, TSSK6, ULBP1

Column: 1471-2164-14-110-S3.xls-Contextual_Gene_Set_TCGA-GBM-Unnamed_149
Caption: to immune systems, as the 10 most statistically significant annotations are listed in Table **3**  Additional file 3supplementary_data.xls, 3406K  Click here for file
Genes (32): ABHD14A, ADAMTS9, ARL1, CD80, CDC45, CHRND, CLDN17, CTRB2, CYP27A1, DHDDS, EFHB, FBXO6, GIMAP5, GJC1, KLC3, L3MBTL4, MAGEA10, NFATC2IP, P2RY14, PASD1, PIK3R3, PKLR, RAN, RC3H2, RFTN2, SFN, SIM1, SLC6A6, SSH3, STX4, TSPYL4, ZRANB2

Column: 1471-2164-14-110-S3.xls-Contextual_Gene_Set_TCGA-GBM-Unnamed_150
Caption: to immune systems, as the 10 most statistically significant annotations are listed in Table **3**  Additional file 3supplementary_data.xls, 3406K  Click here for file
Genes (30): ANGEL1, CABCOCO1, CFP, COL9A1, GABPB2, GPR152, H2BC26, HSD17B14, IL7R, KCND3, KREMEN2, LATS1, LRRC41, MAGEA1, MARCO, MOCS1, NME9, OR14A16, OR51I1, OTUB1, RBM12B, RHEBL1, SSX3, STAMBP, TOP1, UFC1, USP21, USP53, ZNF221, ZNF444

Column: 1471-2164-14-110-S3.xls-Contextual_Gene_Set_TCGA-GBM-Unnamed_151
Caption: to immune systems, as the 10 most statistically significant annotations are listed in Table **3**  Additional file 3supplementary_data.xls, 3406K  Click here for file
Genes (33): ADGRB1, AICDA, ALS2CL, ANAPC15, ANXA9, ATP8B4, CENPP, DBNL, DPH6, ELANE, FEN1, FOXA3, GABRB1, GDPD4, GPR141, HNF1A, MREG, MYL10, NBEAL2, NHLRC2, OLFM2, OR10P1, PCM1, PMEPA1, PTPRS, RIT2, RNF112, RNF185, STARD9, TAMM41, TLE4, WASHC2C, ZNF175

Column: 1471-2164-14-110-S3.xls-Contextual_Gene_Set_TCGA-GBM-Unnamed_152
Caption: to immune systems, as the 10 most statistically significant annotations are listed in Table **3**  Additional file 3supplementary_data.xls, 3406K  Click here for file
Genes (33): AP1M2, BEST3, C4BPB, CD2AP, CEP44, CXCL14, DSG4, EPN2, FANCL, GIMAP1, ITGA11, ITGB1BP1, JAKMIP1, KRT36, LCE3B, LHFPL3, NCAPD2, NOG, NPB, NPHP4, OGN, PRLH, PSMC4, RAB17, RAD54L, RAI14, SF3B2, TACC3, TNRC6C, TNS3, TRAPPC3, UBXN8, ZNF510

Column: 1471-2164-14-110-S3.xls-Contextual_Gene_Set_TCGA-GBM-Unnamed_153
Caption: to immune systems, as the 10 most statistically significant annotations are listed in Table **3**  Additional file 3supplementary_data.xls, 3406K  Click here for file
Genes (28): BACE1, C19orf47, COMMD3, DNAJC15, EXOC3L4, F3, FN1, GIPC2, LILRA4, LMNTD2, MANEA, MCM6, MDN1, MDP1, MIB1, MMD2, NSG2, SORBS1, SOS2, STEAP1, SUGP2, SYNGR2, TFB2M, TMEM86B, TSGA10IP, UGCG, VDR, WAS

Column: 1471-2164-14-110-S3.xls-Contextual_Gene_Set_TCGA-GBM-Unnamed_154
Caption: to immune systems, as the 10 most statistically significant annotations are listed in Table **3**  Additional file 3supplementary_data.xls, 3406K  Click here for file
Genes (29): AAMP, ACSBG1, ADCY7, CAVIN2, CHRNB2, COX10, DUT, FOXO3, GFRA3, GNG4, GPR132, HIRA, HOXD1, LILRA4, LRRC61, MORF4L2, NDUFB5, NDUFB7, NR1H2, OPLAH, PRSS8, PTPRE, PTTG2, RABL6, SP5, SPATA25, TBCB, TIAL1, ZNF208

Column: 1471-2164-14-110-S3.xls-Contextual_Gene_Set_TCGA-GBM-Unnamed_155
Caption: to immune systems, as the 10 most statistically significant annotations are listed in Table **3**  Additional file 3supplementary_data.xls, 3406K  Click here for file
Genes (28): ABHD17A, ACBD4, ANKRD36B, ARID4B, C1RL, CD19, CD59, CD68, CLIP2, CTCF, EXOSC2, HRK, IREB2, KANSL1, KREMEN2, L1TD1, LAMB1, MYT1, NFATC2IP, NTMT1, OPTC, PCDH18, POLB, RASGEF1A, RHOT2, SACK1F, SLC30A8, SLC6A5

Column: 1471-2164-14-110-S3.xls-Contextual_Gene_Set_TCGA-GBM-Unnamed_156
Caption: to immune systems, as the 10 most statistically significant annotations are listed in Table **3**  Additional file 3supplementary_data.xls, 3406K  Click here for file
Genes (30): ADD1, ALDH18A1, ARL1, CATSPERE, CLEC1B, CYP24A1, EEF1E1, GPBP1L1, GRSF1, HIC1, ICAM4, IL15, KANSL1, KCNK2, NDRG4, NFIL3, PIK3R3, PPM1B, RAB4B, SEC14L3, SLC12A1, SLC29A2, SLC49A3, SMR3A, TGDS, TMEM98, TRAF1, TRIM49, TRPC6, ZNF420

Column: 1471-2164-14-110-S3.xls-Contextual_Gene_Set_TCGA-GBM-Unnamed_157
Caption: to immune systems, as the 10 most statistically significant annotations are listed in Table **3**  Additional file 3supplementary_data.xls, 3406K  Click here for file
Genes (31): ASCC1, BRME1, C1S, CD46, CLDN5, CPLANE2, CRIPTO, DHRS2, FRMD6, GAPDHS, INSRR, ITGA2B, KCNE2, KHNYN, KLHL23, LRATD1, MLF2, MRPL15, MSH6, NAB2, NUDT8, PHF20L1, PITX3, POC1A, SELPLG, SENP6, SF3B2, TP53BP2, TUBGCP6, VARS1, ZBTB47

Column: 1471-2164-14-110-S3.xls-Contextual_Gene_Set_TCGA-GBM-Unnamed_158
Caption: to immune systems, as the 10 most statistically significant annotations are listed in Table **3**  Additional file 3supplementary_data.xls, 3406K  Click here for file
Genes (29): ABCA7, ADPRM, ARRDC3, ATP1B4, CACNA1G, CAMKV, CARMIL2, CD1E, CD44, DENND2B, DNAJC4, EXOC3L4, HPF1, IZUMO4, KIF2C, KLK1, LRPPRC, PRKCH, REEP6, RHOA, SCARB1, SLIT1, STARD9, THBS1, TMEM52, TNS4, UBE2L6, WDR59, ZNF74

Column: 1471-2164-14-110-S3.xls-Contextual_Gene_Set_TCGA-GBM-Unnamed_159
Caption: to immune systems, as the 10 most statistically significant annotations are listed in Table **3**  Additional file 3supplementary_data.xls, 3406K  Click here for file
Genes (31): BRD8, C2orf42, CASKIN2, CD207, CENPW, COG8, COX18, EIF5B, ESF1, GPR162, GSDMC, HMGA2, HPDL, KLHL7, KMO, LAMP5, LHFPL3, MAFK, MED13L, MRPS12, PPIA, PYY, SETDB2, SFSWAP, SFTPA1, SPAG7, TERT, TMPRSS5, TNFRSF14, USP45, YIPF7

Column: 1471-2164-14-110-S3.xls-Contextual_Gene_Set_TCGA-GBM-Unnamed_160
Caption: to immune systems, as the 10 most statistically significant annotations are listed in Table **3**  Additional file 3supplementary_data.xls, 3406K  Click here for file
Genes (31): ADAMTS3, AP1G2, BOD1, C3orf22, CADM2, CCDC77, CCL1, DNAJB7, EPB42, FRMPD3, GARIN6, GPR34, GPT2, GSDMB, IPO11, LRRC34, MIB1, NFKBID, NIT2, OR1E2, RGS22, SCAMP3, SLC30A1, SLITRK2, SMPD1, SPNS3, TMEM108, TRPV5, WIPF1, ZNF254, ZNF292

Column: 1471-2164-14-110-S3.xls-Contextual_Gene_Set_TCGA-GBM-Unnamed_161
Caption: to immune systems, as the 10 most statistically significant annotations are listed in Table **3**  Additional file 3supplementary_data.xls, 3406K  Click here for file
Genes (33): BMAL1, CTTN, DDX42, DLGAP5, EAF1, GTF2I, HCRTR1, IFITM1, IFT81, IPO7, IQCF1, LRRC37A3, MAGEA4, MC3R, MLF1, MTRFR, MUSTN1, NT5E, PIP5KL1, PLAA, PLK3, SAMD11, SEC63, SELENBP1, SLC52A1, SMIM19, STOM, TDRD10, TEX13B, TRMU, UPK3B, VPS13B, ZNF208

Column: 1471-2164-14-110-S3.xls-Contextual_Gene_Set_TCGA-GBM-Unnamed_162
Caption: to immune systems, as the 10 most statistically significant annotations are listed in Table **3**  Additional file 3supplementary_data.xls, 3406K  Click here for file
Genes (30): ALDH18A1, AP2B1, AWAT1, BFSP2, BOD1L2, BUB1B, C1orf74, CHST3, CNTLN, DHFR2, DIO3, ESX1, FBN3, FGFR1OP2, FTMT, GABRB1, KDM4D, LMO1, LMO3, NCAN, OPN1LW, PI15, POLR2I, RPRD1B, SLC16A11, SNAPC2, SPEF1, SRP9, TOB1, ZNF177

Column: 1471-2164-14-110-S3.xls-Contextual_Gene_Set_TCGA-GBM-Unnamed_163
Caption: to immune systems, as the 10 most statistically significant annotations are listed in Table **3**  Additional file 3supplementary_data.xls, 3406K  Click here for file
Genes (29): ALPK1, B4GALT3, CCDC122, CDK8, CLASP2, DMAP1, DNAI7, DNAJC25, EGF, GUCA2A, HAPLN4, HDLBP, KCTD19, LIPT1, NDUFB5, NIT1, NKAIN3, NLRP3, OLIG1, OR10C1, OR10H2, RAN, SERPINA6, SOBP, TASP1, TET3, TYR, ZNF254, ZNF341

Column: 1471-2164-14-110-S3.xls-Contextual_Gene_Set_TCGA-GBM-Unnamed_164
Caption: to immune systems, as the 10 most statistically significant annotations are listed in Table **3**  Additional file 3supplementary_data.xls, 3406K  Click here for file
Genes (30): ADGRB3, ASCC1, BSND, C2orf42, CDCA5, CEP83, CLDN23, COMMD3, CSF1, DDX51, FETUB, FTH1, KIAA1614, KIAA1755, MIER2, NHLH2, NTHL1, OR10H3, PNKD, RAD51AP1, RASSF9, RBPJL, RHO, RPP30, SGO2, SIRT1, TSPAN8, UFC1, WDR4, ZNF354B

Column: 1471-2164-14-110-S3.xls-Contextual_Gene_Set_TCGA-GBM-Unnamed_165
Caption: to immune systems, as the 10 most statistically significant annotations are listed in Table **3**  Additional file 3supplementary_data.xls, 3406K  Click here for file
Genes (31): ABCD3, ABHD16B, AGMAT, AP2B1, B4GALNT4, C10orf62, COL23A1, DHFR, DLX4, FSHR, GATAD2B, GOLT1A, GPT2, IL23A, ING2, INSL5, KIF13B, KLHDC7B, OR10Z1, PLA2G5, PRELID1, PTTG2, RAG1, RMI2, SERAC1, TICRR, TIMP3, TSSK6, UBL3, WFDC3, ZNF534

Column: 1471-2164-14-110-S3.xls-Contextual_Gene_Set_TCGA-GBM-Unnamed_166
Caption: to immune systems, as the 10 most statistically significant annotations are listed in Table **3**  Additional file 3supplementary_data.xls, 3406K  Click here for file
Genes (31): ARHGEF12, CACNB4, CASC3, CBARP, CENPW, CFAP52, CLDN17, CYP3A7, DOCK11, FAM174C, GFAP, GIMAP4, HSPA14, HTR1A, IMMP1L, IMP3, IMPA2, KRT23, LRRC19, MYOZ2, PABPC1, PHF21A, PLGRKT, PPP1R14A, PTPRS, PYCR2, SDC4, SLC44A2, TNFAIP2, TXN, WARS1

Column: 1471-2164-14-110-S3.xls-Contextual_Gene_Set_TCGA-GBM-Unnamed_167
Caption: to immune systems, as the 10 most statistically significant annotations are listed in Table **3**  Additional file 3supplementary_data.xls, 3406K  Click here for file
Genes (30): APOA2, APOOL, BGLAP, BMPR2, ECHDC2, FASTKD5, GALM, GOLT1A, ITGB1BP1, LINGO4, MBD3, NOTUM, PIK3R2, PRAP1, PTPN14, RDM1, REPS1, SLC13A1, SLC22A7, SLC39A9, SNAI2, STARD9, TADA3, TMEM11, TMEM234, WARS1, XPO1, ZNF112, ZNF397, ZNF418

Column: 1471-2164-14-110-S3.xls-Contextual_Gene_Set_TCGA-GBM-Unnamed_168
Caption: to immune systems, as the 10 most statistically significant annotations are listed in Table **3**  Additional file 3supplementary_data.xls, 3406K  Click here for file
Genes (28): ADAMTS15, ADCK2, ADCY7, AP2B1, ATP6AP1, BCLAF3, CDC34, CSF2RB, DNAAF2, DQX1, GPR139, KCNA2, MAP6, MYT1, NR5A2, PCCB, PIERCE1, PLAAT5, PRSS36, PURG, RMI2, RNF31, RNPS1, SOAT2, TFB2M, TNFSF8, TRIM59, WDFY4

Column: 1471-2164-14-110-S3.xls-Contextual_Gene_Set_TCGA-GBM-Unnamed_169
Caption: to immune systems, as the 10 most statistically significant annotations are listed in Table **3**  Additional file 3supplementary_data.xls, 3406K  Click here for file
Genes (28): ADGRA3, ADSS1, ANKRD45, ATP1B4, BBS12, CALHM3, CDCA5, DDX42, DUSP26, EBI3, EPHX4, FH, H2BC14, HAPLN4, IQCN, KIAA0825, MDP1, MRPL39, NR1H2, OPRL1, PURA, TAF9B, TBC1D7, TNFRSF21, TRANK1, TSNARE1, ZCCHC24, ZNF500

Column: 1471-2164-14-110-S3.xls-Contextual_Gene_Set_TCGA-GBM-Unnamed_170
Caption: to immune systems, as the 10 most statistically significant annotations are listed in Table **3**  Additional file 3supplementary_data.xls, 3406K  Click here for file
Genes (30): ABCG5, ASB7, ATAD3A, BFSP2, C3orf62, CDKL3, CDKN1B, CFAP43, CNOT2, EEF1E1, EHD1, FEM1A, FGF6, FOXP3, GPR25, KCNJ14, MAN2A1, MAP4K2, MS4A2, MUC16, OTUD7A, PAQR7, PGCKA1, PHF3, POR, PSMB5, RGS13, RNF151, STMN4, XRCC5

Column: 1471-2164-14-110-S3.xls-Contextual_Gene_Set_TCGA-GBM-Unnamed_171
Caption: to immune systems, as the 10 most statistically significant annotations are listed in Table **3**  Additional file 3supplementary_data.xls, 3406K  Click here for file
Genes (27): AFAP1L2, ARL9, ASCC1, ATP2A3, CD1B, CLSTN1, COL11A2, CTSD, EVI5, FITM2, KATNA1, LRATD1, MAGEC1, MRPS11, MTR, NDE1, NIPA2, RPRD2, SETDB2, SSH3, STARD3, TAF11, TGFB1I1, TIGD5, TSPAN1, WDR59, ZNF511

Column: 1471-2164-14-110-S3.xls-Contextual_Gene_Set_TCGA-GBM-Unnamed_172
Caption: to immune systems, as the 10 most statistically significant annotations are listed in Table **3**  Additional file 3supplementary_data.xls, 3406K  Click here for file
Genes (28): ACP4, DAO, EFS, EGF, FH, GDI2, HPSE, MRPL53, MYPN, NBEAL2, OR6S1, OSBPL10, PLXDC1, PRKD3, PVR, RBMX2, SCPEP1, SEC13, SKP1, SLC7A5, SPEN, SPRR3, TAAR1, TICRR, TRAPPC1, ZNF676, ZNF76, ZNF791

Column: 1471-2164-14-110-S3.xls-Contextual_Gene_Set_TCGA-GBM-Unnamed_173
Caption: to immune systems, as the 10 most statistically significant annotations are listed in Table **3**  Additional file 3supplementary_data.xls, 3406K  Click here for file
Genes (30): ADAMTS4, ANKRD13D, ARHGAP21, ARSK, ASL, BPIFB2, CIZ1, CRYBG2, DNAAF10, FAM209A, FSHR, GJB2, GPAA1, IZUMO2, KANSL2, MDC1, OR8K1, OSBPL3, PIK3R2, PPP2R5A, PSME3IP1, PTK6, RBBP4, S100A10, SCPEP1, SPAG7, TDRD10, TOPBP1, UBE2A, USP13

Column: 1471-2164-14-110-S3.xls-Contextual_Gene_Set_TCGA-GBM-Unnamed_174
Caption: to immune systems, as the 10 most statistically significant annotations are listed in Table **3**  Additional file 3supplementary_data.xls, 3406K  Click here for file
Genes (22): CABCOCO1, CALHM3, CDC42BPG, CTBS, EP400, GTF3C1, KLF10, MANBAL, MAP6D1, MIEF2, MME, MRPS22, NCK1, NOX1, PA2G4, SLC7A11, SYN1, TBC1D7, TGOLN2, TRIM60, VMA12, ZBTB40

Column: 1471-2164-14-110-S3.xls-Contextual_Gene_Set_TCGA-GBM-Unnamed_175
Caption: to immune systems, as the 10 most statistically significant annotations are listed in Table **3**  Additional file 3supplementary_data.xls, 3406K  Click here for file
Genes (26): AFG2A, AQP5, ATP13A1, B3GAT3, BOD1, CIMAP2, FBN3, GNG4, KBTBD11, LILRB5, LYSMD1, OR8B8, PASD1, PCDHB12, PLS3, PPP6R3, PRELID2, PSME3IP1, RBM12B, TPD52L1, TPT1, TSPYL4, TXNRD2, VPS4B, ZBTB10, ZNF609

Column: 1471-2164-14-110-S3.xls-Contextual_Gene_Set_TCGA-GBM-Unnamed_176
Caption: to immune systems, as the 10 most statistically significant annotations are listed in Table **3**  Additional file 3supplementary_data.xls, 3406K  Click here for file
Genes (27): ADH4, AP1M2, ARHGAP20, BLCAP, C19orf47, CCDC62, CFB, CLDN17, CRAMP1, CYP2B6, DNAJC18, FIP1L1, MRPL14, NDOR1, PACS2, PDGFRA, PF4, PRLH, PTCD2, SCARB1, SLC12A9, SLX9, SNX29, SPSB4, TENM4, UBXN10, ZNF563

Column: 1471-2164-14-110-S3.xls-Contextual_Gene_Set_TCGA-GBM-Unnamed_177
Caption: to immune systems, as the 10 most statistically significant annotations are listed in Table **3**  Additional file 3supplementary_data.xls, 3406K  Click here for file
Genes (29): ALKBH4, ATG4B, ATP11B, C1S, CAST, CCS, CRB3, EVI2B, FBXL17, FBXO38, FOXD4, FTH1, GTF2E2, HYCC1, ILDR1, KAT8, KCND3, KLHL22, MAPK12, MCEE, NOA1, OR2W1, PRR18, RNF149, RPL30, S100B, SKP1, UBASH3A, ZDHHC8

Column: 1471-2164-14-110-S3.xls-Contextual_Gene_Set_TCGA-GBM-Unnamed_178
Caption: to immune systems, as the 10 most statistically significant annotations are listed in Table **3**  Additional file 3supplementary_data.xls, 3406K  Click here for file
Genes (29): ADGRB1, ALG12, ANKLE1, ASL, COL11A2, CR2, DCANP1, FABP5, FZD1, IMPG2, KCNT2, MBNL3, MLST8, MVP, NSFL1C, PIGU, PRMT7, SESN3, SF3B2, SLC7A2, SOCS1, SPAST, TAS2R38, TMED3, TMEM167B, TNFRSF18, TOP2B, ZNF33A, ZNF367

Column: 1471-2164-14-110-S3.xls-Contextual_Gene_Set_TCGA-GBM-Unnamed_179
Caption: to immune systems, as the 10 most statistically significant annotations are listed in Table **3**  Additional file 3supplementary_data.xls, 3406K  Click here for file
Genes (26): C1orf53, CABP4, CCDC7, CDK8, CENPC, EIF3A, ERICH3, FAM222B, FGR, HNRNPDL, ITGAE, KRT80, KRTAP4-4, MRPS12, NR2F6, NR5A1, PEX10, PYGB, RBAK, SLC10A5, SLC22A17, TMEM156, TPPP3, TTC31, VDR, YAF2

Column: 1471-2164-14-110-S3.xls-Contextual_Gene_Set_TCGA-GBM-Unnamed_180
Caption: to immune systems, as the 10 most statistically significant annotations are listed in Table **3**  Additional file 3supplementary_data.xls, 3406K  Click here for file
Genes (27): ACP1, CETN3, CFL1, CLCN1, DPM1, FGF1, H2BC26, HES7, IQCE, KCNN2, KRTAP5-8, LPP, NAAA, NSMCE4A, OR9G4, RAB3GAP2, RAD23B, SELENOH, SF3B2, TAMALIN, TOPBP1, TRIT1, TTR, UPK3A, YIF1A, ZNF319, ZNF451

Column: 1471-2164-14-110-S3.xls-Contextual_Gene_Set_TCGA-GBM-Unnamed_181
Caption: to immune systems, as the 10 most statistically significant annotations are listed in Table **3**  Additional file 3supplementary_data.xls, 3406K  Click here for file
Genes (22): ARSG, C2orf15, CDC14A, CPSF1, CSH2, CTTNBP2, DAPK2, FEZ1, GBE1, GCA, ING5, MGAT4C, MRPS11, OR10V1, PGC, POU3F3, SDHAF2, SSPN, TMEM170A, TTF2, TXK, WDR3

Column: 1471-2164-14-110-S3.xls-Contextual_Gene_Set_TCGA-GBM-Unnamed_182
Caption: to immune systems, as the 10 most statistically significant annotations are listed in Table **3**  Additional file 3supplementary_data.xls, 3406K  Click here for file
Genes (26): ALPI, ANOS1, BARHL1, CD8B, CELF3, CWF19L2, CYP3A7, EDC4, ERCC3, ERRFI1, FCN1, FUBP3, GPBP1L1, HSPE1, IMMP1L, LIN7C, MCM10, OR6N1, PPIL4, RABGAP1L, SEMA6C, SOCS1, TCF7L2, TMEM63B, TST, ZNF275

Column: 1471-2164-14-110-S3.xls-Contextual_Gene_Set_TCGA-GBM-Unnamed_183
Caption: to immune systems, as the 10 most statistically significant annotations are listed in Table **3**  Additional file 3supplementary_data.xls, 3406K  Click here for file
Genes (23): ASCL2, DHX29, FAT3, GLRX, GOSR2, GUCY1A1, HDHD3, HHIPL1, IKBKG, INHBC, KCNT2, MAP10, PCCB, PSMG2, SELENOM, SH3BP1, SLC20A2, STRN3, THAP7, TNFRSF14, UBR2, UBXN8, ZNF8

Column: 1471-2164-14-110-S3.xls-Contextual_Gene_Set_TCGA-GBM-Unnamed_184
Caption: to immune systems, as the 10 most statistically significant annotations are listed in Table **3**  Additional file 3supplementary_data.xls, 3406K  Click here for file
Genes (25): C1orf54, CCDC42, CCDC63, CCT8, ESYT2, GSK3B, KIRREL3, KRT19, MYH7, NIPA2, NR5A2, OLR1, PACSIN2, POLR1F, RHBDD1, RHEX, S1PR3, SEMA4A, SIGIRR, SPAG8, TNNI1, TNPO2, UBR5, YLPM1, ZNF593

Column: 1471-2164-14-110-S3.xls-Contextual_Gene_Set_TCGA-GBM-Unnamed_185
Caption: to immune systems, as the 10 most statistically significant annotations are listed in Table **3**  Additional file 3supplementary_data.xls, 3406K  Click here for file
Genes (24): ARV1, BBS5, C22orf15, DNAJC4, FGF23, FH, FOXO4, IFNL1, LDHB, NDRG4, NLGN4Y, NLRP1, NRIP1, NTPCR, PADI2, PIGM, PRSS8, RAD21, RMND5A, SPAG8, TESMIN, TNS4, TOM1L1, XPNPEP2

Column: 1471-2164-14-110-S3.xls-Contextual_Gene_Set_TCGA-GBM-Unnamed_186
Caption: to immune systems, as the 10 most statistically significant annotations are listed in Table **3**  Additional file 3supplementary_data.xls, 3406K  Click here for file
Genes (26): ALG13, BATF3, BRCA2, C5orf24, CACNA1G, CCL5, CYP2F1, DYNLT3, ERICH6, ERVFRD-1, GOLGA4, GSTM2, KANSL2, LRAT, MEDAG, NDUFB2, PSMA1, RAB3IL1, RAB5B, RAE1, RNF40, RTRAF, SGMS2, TMEM234, VCF2, VPS28

Column: 1471-2164-14-110-S3.xls-Contextual_Gene_Set_TCGA-GBM-Unnamed_187
Caption: to immune systems, as the 10 most statistically significant annotations are listed in Table **3**  Additional file 3supplementary_data.xls, 3406K  Click here for file
Genes (25): ALPK1, ASB8, BID, CAPN5, CCNB1, CDCP2, CREB3L3, ECT2L, ENTPD8, GPR162, MKNK1, MTA1, NCALD, NEMF, OR5H1, OTUD6A, PREX1, RNF115, RNF123, SLC41A2, SPATA13, SSPN, TGFBR3, TMEM26, VMA12

Column: 1471-2164-14-110-S3.xls-Contextual_Gene_Set_TCGA-GBM-Unnamed_188
Caption: to immune systems, as the 10 most statistically significant annotations are listed in Table **3**  Additional file 3supplementary_data.xls, 3406K  Click here for file
Genes (23): ARHGEF7, ASL, CASP9, CPS1, CZIB, DPM1, EEF1AKMT1, GOLPH3L, MOB1A, NSD2, OR10J5, OSER1, OXER1, PHLPP1, PIKFYVE, RAB6C, RNF39, TNFAIP3, TRIM10, U2AF1, YARS2, ZNF652, ZNF747
